Paper: PMC10876689
Source: Rummagene, which extracts columns of genes from supplementary tables. Genes are given as human symbols even where the study used another organism, and not in the table's order.

Column: 41598_2024_Article_54179.nxml-Table_3-Gene_symbol
Genes (7): ACTB, B2M, BACE2, GAPDH, TBP, TFRC, YWHAZ
